Gene lists read by software from the paper's tables and supplementary files (Rummagene). Names were converted to human gene symbols, whatever the organism studied; row order is not kept.

Genes (406): ABCB1 ABCC2 ADGRB3 ADH1B AFDN AIP AKT1 AKT2 AKT3 ALDH2 ALK AMER1 APC AR ARAF ARID1A ARID1B ARID2 ARID5B ASCL4 ASXL1 ATF1 ATIC ATM ATR ATRX AURKA AURKB AXIN2 AXL B2M BAD BAK1 BAP1 BARD1 BAX BCL2 BCR BIRC3 BLM BMPR1A BRAF BRCA1 BRCA2 BRD4 BRIP1 BTG2 BTK BUB1B CASP8 CBL CBLB CCN6 CCND1 CCNE1 CD74 CDA CDC73 CDH1 CDK10 CDK12 CDK4 CDK6 CDK8 CDKN1A CDKN1B CDKN1C CDKN2A CDKN2B CDKN2C CEBPA CEP57 CHD4 CHD8 CHEK1 CHEK2 CREBBP CRKL CSF1R CTCF CTLA4 CTNNB1 CUL3 CUX1 CXCR4 CYLD CYP19A1 CYP2A13 CYP2A6 CYP2A7 CYP2D6 CYP3A5 CYSLTR2 DAXX DDR2 DENND1A DHFR DICER1 DLL3 DNMT3A DOT1L DPYD DUSP2 EGFR EIF1AX EP300 EPAS1 EPCAM EPHA2 EPHA3 EPHA5 ERBB3 ERBB4 ERBIN ERCC1 ERCC2 ERCC3 ERCC4 ERCC5 ESR1 ETV1 ETV4 ETV5 ETV6 EWSR1 EXT1 EXT2 EZH2 EZR FANCA FANCC FANCD2 FANCE FANCF FANCG FANCI FANCL FANCM FAT1 FBXW7 FGF19 FGFR1 FGFR2 FGFR3 FGFR4 FH FLCN FLT3 FLT4 FOXA1 FOXL2 FOXP1 FRG1 GATA1 GATA2 GATA3 GATA4 GATA6 GNA11 GNAQ GNAS GRIN2A GRM3 GRM8 GSTM1 GSTM4 GSTP1 GSTT1 HDAC2 HDAC9 HGF HLA-A HNF1A HNF1B HRAS IDH1 IDH2 IFNA6 IFNB1 IFNE IFNG IFNGR1 IFNGR2 IGF1R IGF2 IKBKE IKZF1 IL7R INPP4B IRF2 JAK1 JAK2 JAK3 JARID2 JUN KDM5A KEAP1 KIF1B KIT KITLG KLLN KMT2B KMT2C KRAS LHCGR LMO1 LRP1B LYN LZTR1 MAP2K4 MAP3K1 MAP3K4 MAX MCL1 MDM2 MDM4 MECOM MED12 MEF2B MEN1 MET MGMT MITF MLH1 MLH3 MLLT1 MLLT3 MPL MRE11 MSH2 MSH6 MTHFR MTOR MUTYH MYC MYCL MYCN MYD88 MYH9 NAT1 NBN NCOR1 NF1 NF2 NFE2L2 NFKBIA NKX2-1 NOTCH1 NOTCH2 NOTCH3 NPM1 NQO1 NRAS NRG1 NSD1 NTRK1 NTRK2 NTRK3 NUTM1 PAK3 PALB2 PALLD PARP1 PARP2 PAX5 PBRM1 PDE11A PDGFRA PDGFRB PDK1 PGR PHOX2B PIK3C3 PIK3CA PIK3CD PIK3R1 PIK3R2 PKHD1 PLAG1 PLCB4 PLK1 PMS1 PMS2 POLD1 POLD3 POLE POLH POT1 PPARD PPP2R1A PRDM1 PREX2 PRF1 PRKACA PRKAR1A PRKCI PRKDC PRKN PRSS1 PRSS3 PTCH1 PTEN PTK2 PTPN11 PTPN13 QKI RAC1 RAC3 RAD50 RAD51 RAD51B RAD51C RAD51D RAD54L RAF1 RARA RARG RASGEF1A RB1 RECQL4 RELN RET RHOA RICTOR RNF43 ROS1 RPTOR RRM1 RUNX1 RUNX1T1 SBDS SDC4 SDHA SDHB SDHC SDHD SETBP1 SETD2 SF3B1 SGK1 SKP2 SLC34A2 SLC3A2 SMAD2 SMAD3 SMAD4 SMAD7 SMARCA4 SMARCB1 SMO SOCS1 SOS1 SOX2 SPOP SPRED1 SPRY4 SRC SRSF2 SRY STAG2 STAT3 STK11 STMN1 SUFU TACC3 TAP1 TAP2 TEK TEKT4 TERT TET2 TGFBR2 THADA TMEM127 TMPRSS2 TNFAIP3 TNFRSF11A TNFRSF14 TNFRSF19 TNFSF11 TOP1 TOP2A TP53 TP63 TPMT TSC1 TSC2 TSHR TTF1 TUBB3 TYMS U2AF1 UGT1A1 VAMP2 VEGFA VHL WAS WRN WT1 XPA XPC XRCC1 XRCC2 YAP1 ZNF217 ZNF703
Column: 12885_2025_14125_MOESM2_ESM.xlsx-gene_list-425-panel_gene_list

Paper: PMC12012961
